Gene lists read by software from the paper's tables and supplementary files (Rummagene). Names were converted to human gene symbols, whatever the organism studied; row order is not kept.

Genes (27): BCL2, BCL2L1, CCL2, CHUK, CXCL8, CYLD, ICAM1, IKBKB, IKBKG, MMP9, MYD88, NFKB1, NFKB2, NFKBIA, NFKBIZ, REL, RELA, RELB, RIPK1, SOCS1, TNFAIP3, TNFRSF1A, TOLLIP, TRAF1, TRAF2, TRAF3, TRAF6
Column: 41392_2024_2045_MOESM1_ESM.pdf-22-Unnamed_0

Paper: PMC11621634
